Gene lists read by software from the paper's tables and supplementary files (Rummagene). Names were converted to human gene symbols, whatever the organism studied; row order is not kept.

Genes (11): CCNA2, DHFR, E2F1, E2F2, E2F3, GADD45A, H4C2, KIF20A, MYC, PCNA, RPS27L
Column: 41467_2021_26240_MOESM3_ESM.xlsx-Fig_S5b-Unnamed_1

Genes (9): BTG2, CDKN1A, FAS, IFNB1, PLK3, PPP1R15A, RAD9A, REV3L, RHOB
Column: 41467_2021_26240_MOESM3_ESM.xlsx-Fig_S5c-Unnamed_1

Genes (6): BTG2, CDKN1A, FAS, PPP1R15A, REV3L, RHOB
Column: 41467_2021_26240_MOESM3_ESM.xlsx-Fig_S6a-Unnamed_697; 41467_2021_26240_MOESM3_ESM.xlsx-Fig_S6b-Unnamed_1

Paper: PMC8551335
